Paper: PMC8806557
Gene lists read by software from the paper's tables and supplementary files (Rummagene). Names were converted to human gene symbols, whatever the organism studied; row order is not kept.

Column: KBIE_12_1924556.nxml--IRG_1
Caption: a series of screenings, 41 IRGPs were selected to construct the final prognostic signature (**Table 1**)  Prognostic signature information about 41 constructed IRGPsTGFB3SEMA6AMETSEMA4ACMTM8PLAURTRIM22PIK3CDTNFSF13BLTBRRAC3LTBSEMA3BFGFRL1EDNRAGPICLEC11ASCG2
Genes (17): APOBEC3G, CCL8, CD8A, CRABP2, CXCL1, CXCL14, CYBB, FCER1G, HLA-DQB1, HSPA2, IDO1, IFIH1, NOX4, PLAU, S100A8, S100A9, SLC22A17

Column: KBIE_12_1924556.nxml--IRG_2
Genes (19): ANGPTL2, APLNR, BMPR2, CD79B, CDH1, CETP, CRABP2, CX3CL1, CYBB, EDNRA, FGFRL1, IFIH1, ITK, PLAAT4, PTGDS, RSAD2, S100A8, STAT1, TUBB3

Column: KBIE_12_1924556.nxml--IRG_1_1
Genes (18): BPHL, CCL28, CCR1, CD72, CD79B, GBP2, GNLY, IDO1, IFITM1, IL17D, IRF1, IRF7, JUN, MARCO, PDGFRB, RAC3, SEMA3C, TNC

Column: KBIE_12_1924556.nxml--IRG_2_1
Genes (18): CLEC11A, CMTM8, EDNRA, FGFRL1, GPI, LTB, LTBR, MET, PIK3CD, PLAUR, RAC3, SCG2, SEMA3B, SEMA4A, SEMA6A, TGFB3, TNFSF13B, TRIM22
